Paper: PMC11697212
Gene lists read by software from the paper's tables and supplementary files (Rummagene). Names were converted to human gene symbols, whatever the organism studied; row order is not kept.

Column: 41598_2024_Article_81633.nxml-Table_5-Atom
Genes (7): HM13, C12orf57, C4A, C9, C6, C5, C7
